Paper: PMC8466315
Source: Rummagene, which extracts columns of genes from supplementary tables. Genes are given as human symbols even where the study used another organism, and not in the table's order.

Column: antioxidants-10-01371.nxml--Unnamed_0
Caption: Moreover, ESR1 and ESR2 gene expression correlations are shown in **Table 6**  Correlation values of estrogen receptors subtype alpha and beta gene expression in breast tumors. (a) ESR1 correlation. (b) ESR2 correlationSSBP1NRF1PPARGC1ASIRT1TFAMFIS1OMA1OPA1* The correlation is significant at p < 0.05Pearson Correlation
Genes (7): TNF, CXCL8, PTGS2, ESR2, ESR1, TGFB1, IL6R

Column: antioxidants-10-01371.nxml--a
Genes (8): TNF, TGFB1, CXCL8, IL6, ESR1, PTGS2, ESR2, IL6R

Column: antioxidants-10-01371.nxml--Unnamed_6
Genes (8): FIS1, TFAM, SSBP1, PPARGC1A, OMA1, OPA1, SIRT1, NRF1
